Paper: PMC8539010
Gene lists read by software from the paper's tables and supplementary files (Rummagene). Names were converted to human gene symbols, whatever the organism studied; row order is not kept.

Column: molecules-26-06230.nxml--Glycosyltransferase
Genes (7): FUT2 FUT3 OGT UGT1A1 GALNT4 GALNT1 FUT7
